Source: Rummagene, which extracts columns of genes from supplementary tables. Genes are given as human symbols even where the study used another organism, and not in the table's order.

Genes (5): CD80, BTLA, CD28, CD70, CD27
Column: diagnostics-12-00251.nxml--Variable
Caption: or higher, the sensitivity and specificity were 93 and 87%, respectively (p = 0.001) (**Table 11**)  The diagnostic values of BTLA, CD27, CD70, CD28, CD80, CA125 and HE4 for patients with ovarian cancerCA125HE4CD27CD70CD28CD80BTLA

Genes (7): CD27, CD80, CD70, CD28, MUC16, WFDC2, BTLA
Column: diagnostics-12-00251.nxml--Marker

Paper: PMC8871082
